Source: Rummagene, which extracts columns of genes from supplementary tables. Genes are given as human symbols even where the study used another organism, and not in the table's order.

Genes (617): ANGPTL8, RPS3, PLG, TMEM40, MMP14, BIN2, SERPINA6, RPS6, S100A6, AMBP, GC, QSOX1, B2M, ARPC4, RPL10A, AFM, RAB10, RPS19, C4A, NEXN, ATP6AP2, SERPINA3, C3orf85, LGALS1, LGALS3BP, SRP14, LOXL1, NUCLEOLIN, RPL3, FETUB, SEMG1, ENO1, ITIH2, APMAP, FLNB, PPBP, IDH2, MUC5B, MMRN2, TOR4A, APOC4, PGD, PXDN, TGFBI, LPL, KNG1, POSTN, TUBB4B, TMSB4X, LEP, RPL28, MTHFD1, FLOT2, CCL5, GPX1, MEPE, PLIN3, EIF4H, C6, HNRNPM, CCDC80, B4GALT1, C1RL, FIBCD1, ARF6, SERPINA5, RPS11, CD14, TXNRD1, CAP1, RACK1, CRIP1, MYOC, SEC22B, RAB7A, GP5, RPS18, SRI, IGFALS, KRT7, SAA1, C8A, DDX17, HSPG2, C1R, DSP, HMGN1, HNRNPH3, APOA4, FGG, MYLK, GPD2, C2, MASP1, H3-4, PAICS, LDHA, CPN1, MYL9, H1-2, LGALS3, GNB1, PRNP, TAGLN2, RPS4X, RPL29, SELENOP, KRT10, A2M, XRCC6, CAPN1, RAB32, RPLP2, GNPTG, F13B, PDIA6, ATP5PD, SERPING1, ANXA7, SRSF2, SAR1A, LDHB, CRELD1, GP1BA, C4BPB, HBD, MASP2, LSR, GANAB, PTBP1, KRT17, PF4V1, ARHGAP6, PRDX5, VDAC2, CALD1, ADAMTS15, ADAMTSL4, CS, HSD17B4, DSG2, CFHR3, CNDP1, ANXA5, VCL, SHBG, SACM1L, TUBB, FLNA, HLA-B, CXCL12, CP, HP1BP3, SERPINA1, RAN, CAMP, TNXB, ANXA2, FCN1, IGFBP3, ANXA1, HABP2, CTSZ, GNA12, FCN3, CETP, RPL35, SLC25A5, CD99, IGFBP6, WDR1, ST6GAL1, APOE, HSPE1, KRT6A, DDX3X, THSD4, F5, SERPINA7, YWHAQ, SLC3A2, APRT, STOM, CD36, SNAP23, VIM, CPB2, IGFBP4, ITIH4, HNRNPA3, A1BG, CFL1, ITGB1, RDH11, BASP1, ECM2, C8G, TSKU, ARF4, ATP5F1D, LYZ, GPI, RPL37A, RAB8A, PBXIP1, COMP, AZGP1, UBA1, TNNI1, HSPA8, KRT14, CLEC3B, FGB, P4HB, H4C1, LTBP1, PPIB, TUBA4A, PON1, TLN1, YWHAZ, CAPNS1, INHBC, RPS8, EMILIN1, ARF1, F2, RPS14, PFN1, SFPQ, PLP2, SELP, LYN, HPX, PDLIM1, IGF1, RPL7A, COL6A3, LOX, EZR, GPX3, HNRNPDL, TPI1, ACTN1, TPM3, AGT, F10, RPN1, FSCN1, AHSG, TRA2B, LMAN2, VWF, HSP90B1, H2AC4, HSPA5, CDH1, ALB, CFH, C8B, GSN, SPP2, EEF1A2, PRAP1, CTSG, TBXAS1, RPS10, ITGB3, ITIH3, RBM3, ORM1, EEF1G, CLTC, PHGDH, PAPLN, EDF1, F11, THBS1, TUBA8, ITIH1, RAB6B, BCHE, ENO3, PFKL, TUBA1C, GLTPD2, CSRP1, LCAT, SRC, PLTP, TF, C7, FLOT1, VAT1, OAF, ECM1, HSP90AB1, SBSN, IGFBP2, MSN, RPL18, GNAQ, ILK, KPNB1, NPM1, CFB, PHB2, TUBB1, CYB5R3, APOA1, HNRNPK, RAC2, PLIN4, SELL, MINPP1, VEGFD, BTD, LASP1, C3, F9, FLG2, NNT, HP, C5, ADAM15, C4BPA, GSTP1, ATP2A2, CTSC, C1QA, HNRNPC, MAN1A1, ETFA, DHX9, RAB6A, PKM, RPL6, TUFM, TYMP, EEF1A1, HRG, CCT8, ADH4, PARVB, KRT1, TCP1, DNAJB9, SERPINF2, G6PD, RPLP1, LOC102724971, UNC13D, MMRN1, RPL30, RPL7, PRDX1, DDOST, PCYOX1, COLEC11, GAL, ACTA1, BCAP31, HSPA9, HLA-A, ATP5F1C, APOA2, GP1BB, CTSD, EIF4A1, PCOLCE, ALDOA, PDCD6IP, SERPINF1, PRDX6, CD9, CD5L, APOC2, CRP, RPL15, RPL23A, STXBP2, PARK7, CAVIN2, APOD, RPL8, GP9, CHAD, MUCL1, APCS, FN1, RAB27B, SLC2A14, TFPI, TINAGL1, EMD, CCT5, YWHAG, SUMO2, CFD, CHGA, CFHR1, HSPD1, SAA4, KRT5, HPR, TAGLN, CDH5, F13A1, COL1A2, YWHAE, FGA, SPTBN1, FUS, YWHAH, HNRNPA2B1, KRT9, CFI, CRTAC1, OIT3, HGFAC, LUM, HNRNPA1, ACTN4, CALR, HBB, PLEC, HSPA1A, ZYX, LRG1, SFXN1, APOC1, PRKDC, PTPN6, RPL34, APOM, ACTB, KRT18, YWHAB, WFDC1, PEBP1, CNN2, EWSR1, RBP4, ITGA2B, ITGA6, MYH9, ATP5F1A, DSC3, MYL12A, CTTN, EFEMP1, RBMX, APOC3, CPN2, CANX, DEFA4, LECT2, PGLYRP2, RAB14, ATP2A3, RSU1, HLA-C, H1-5, RAB5C, TXN, CFHR5, PON3, APOA5, LCP1, CD59, PDIA3, F11R, FBLN1, EBI3, BPIFB1, ADAM10, PLXNA1, KRT2, HNRNPU, LMNA, JCHAIN, DNAH5, S100A4, RPS7, PGK1, EEF2, ACTR3B, EPPK1, VCP, H2BC4, RPSA, RARRES2, HTRA1, FCER1G, CDC42, RPL4, ATP5F1B, SERPINA10, LRRC59, HSPB1, TTR, LBP, RPS2, ANTXR2, EPRS1, ANGPTL3, APOF, KRT8, ATP5PO, APOL1, C1QB, DNASE1L3, RPS27L, CIRBP, APOH, HK1, RAP1A, UBA52, STIM1, TMEM109, GAPDH, SERPINA4, HSP90AA1, RPL14, MGAT1, PECAM1, APOB, RTN4, RAB11A, C4B, MLEC, KLKB1, RPS15A, FHL1, DCD, RPL31, SERPINC1, MAGED2, CCT4, FASN, HNRNPH1, AHNAK, HDGF, SEMA3B, C1QC, CALM1, CORO1A, TPM4, YBX1, SERPIND1, MGP, TALDO1, GPLD1, LPA, CPS1, PPIA, SEMA3F, EIF5A, PROZ, MDH2, C1S, TKT, CHRDL1, MNDA, API5, HNRNPD, RPS3A, GNAI2, COL18A1, PRDX2, VTN, BAIAP3, SNCA, SRSF3, CLIC1, FERMT3, RPS13, C9, MATR3, SYNCRIP, EIF1AX, LTBP2, FCN2, FEN1, PGAM1, PRDX3, DNAJC3, IGLL5, F12, ANGPTL6, MYL6, DMKN, RPL22, GNAZ, PCBP1, PROC, INHBE, IGFBP5, BMP1, LIMS1, PROS1, PTGDS, RPS5, RAB35, ACLY, KRT71, STX11, COLEC10, CLU, RPL13, HLA-E, CST3, S100A11, RAB1A, PRG4, HNRNPR, DNM1L
Column: ADHM-14-0-s002.xlsx-master_sheet-Unnamed_3

Paper: PMC12417748
